Gene lists read by software from the paper's tables and supplementary files (Rummagene). Names were converted to human gene symbols, whatever the organism studied; row order is not kept.

Genes (17): FAU, HTR1E, RPS13, RPS15, RPS16, RPS17, RPS18, RPS19, RPS20, RPS21, RPS23, RPS24, RPS25, RPS26, RPS27, RPS28, RPS29
Column: 12905_2020_Article_1087.nxml--Surrogate_Number
Caption: Details of the surrogates interviewed are presented in Table **1**  Profiles of the 33 surrogates interviewedS01S02S03S04S05S06S07S08S09S10S11S12S13S14S15S16S17S18S19S20S21S22S23S24S25S26S27S28S29S30S31S32S33

Paper: PMC7559454
